Paper: PMC12551829
Source: Rummagene, which extracts columns of genes from supplementary tables. Genes are given as human symbols even where the study used another organism, and not in the table's order.

Column: pone.0326015.s001.xlsx-S1-Supplementary_Table_S1
Genes (8): ITGB2, ITGAD, ITGAL, FERMT3, TLN1, ITGAX, ITGAM, FLNA
